Gene lists read by software from the paper's tables and supplementary files (Rummagene). Names were converted to human gene symbols, whatever the organism studied; row order is not kept.

Genes (17): CAPN15, CAPN8, CAPN1, CAPN12, CAPN13, CAPN9, CAPN5, ADGB, CAPN3, CAPNS2, CAPN11, CAPN2, CAPN10, CAPN7, CAPNS1, CAPN14, CAPN6
Column: v1.xml-Table_1-Calpain_gene

Genes (9): CAPN9, CAPN11, CAPN12, CAPN14, CAPN8, CAPN10, CAPN13, CAPN7, ADGB
Column: v1.xml-Table_1-Other_names

Paper: PMC8373195
